Paper: PMC12212076
Gene lists read by software from the paper's tables and supplementary files (Rummagene). Names were converted to human gene symbols, whatever the organism studied; row order is not kept.

Column: Supplemental_Table_S6.xlsx-BMP-sensitive_SNPs-gene_id
Genes (1546): AAMP, AASDHPPT, ABCA7, ABCB10, ABCB9, ABHD12, ABHD5, ABHD8, ABI1, ABITRAM, ACADM, ACAP2, ACAP3, ACBD4, ACER3, ACLY, ACSL1, ACTB, ACTG1, ACTR5, ADAM10, ADAM11, ADAM15, ADAM8, ADCK5, ADD1, ADGRE3, ADIPOR1, ADRB2, AFF1, AFG3L2, AGFG2, AGPAT1, AGRN, AGTPBP1, AIG1, AIMP2, AIRIM, AKIP1, AKR1D1, AKT1S1, AKTIP, ALAD, ALDH16A1, ALDH6A1, ALG10, ALG10B, ANAPC4, ANKMY1, ANKRA2, ANKRD10, ANKRD40, ANKRD9, ANTXRL, ANXA7, AP2S1, AP3D1, AP3M2, AP4B1, APEH, APIP, APLP2, APOLD1, APRT, ARF1, ARF4, ARFIP1, ARFIP2, ARHGAP33, ARHGAP5, ARHGEF18, ARID1B, ARID4B, ARL15, ARL4A, ARPC5, ARRB2, ARRDC1, ARRDC2, ARRDC4, ARVCF, ASB1, ASB6, ASB7, ASF1B, ASMTL, ASPSCR1, ASXL2, ATAD2B, ATAD3A, ATAD3B, ATF2, ATF7, ATG4B, ATG4D, ATL2, ATM, ATOSB, ATOX1, ATP11B, ATP1B2, ATP1B3, ATP2A2, ATP2B1, ATP5F1E, ATP6V0A2, ATP6V0D1, ATP6V1D, ATP8A1, ATP8B3, ATP9B, AURKAIP1, AXIN1, AZIN1, B3GALNT2, B4GALT7, B9D1, BACC1, BAG4, BAG5, BAIAP2, BAIAP2L1, BAIAP3, BAMBI, BANF1, BANP, BARD1, BAZ2A, BBIP1, BBS12, BBS9, BCKDHB, BCL2L1, BCL2L11, BCL7B, BDH1, BNIP2, BNIP3L, BPTF, BRAT1, BRD10, BRD2, BRD3, BRD3OS, BRI3, BRPF1, BSG, BTG2, BZW1, C11orf21, C15orf61, C1GALT1, C1QTNF6, C1orf159, C2CD3, C6orf120, C6orf62, C8orf88, CA8, CABIN1, CABLES2, CACTIN, CACYBP, CALCOCO2, CALM1, CALM2, CALML6, CALR, CANX, CAP1, CAPN5, CAPRIN1, CAPRIN2, CARD19, CARHSP1, CARM1, CARNMT1, CARS2, CASK, CASP3, CASP9, CASTOR1, CAT, CBFA2T2, CBLL1, CBLN1, CBX3, CBX7, CCDC107, CCDC146, CCDC15, CCDC32, CCDC9, CCDC92, CCL25, CCNE1, CCNQ, CCNT1, CCSER2, CD55, CDC16, CDC20, CDC26, CDC42, CDC42EP4, CDC50A, CDC7, CDIPT, CDK11B, CDK19, CDKN1A, CDKN3, CDON, CDT1, CEBPB, CEMIP2, CENPM, CENPQ, CENPU, CENPX, CEP104, CEP135, CEP192, CEP57, CEP63, CEP85, CERS5, CFAP119, CFAP20, CFAP410, CFL1, CGGBP1, CHAF1A, CHCHD4, CHCHD7, CHD1L, CHD2, CHD6, CHD7, CHD9, CHKB, CHML, CHMP1A, CHMP4B, CHMP7, CHPF, CHRAC1, CIB1, CISD2, CITED2, CKAP2, CKS2, CLIC4, CLK3, CLPTM1, CMC2, CMIP, CMPK1, CNDP2, CNGA4, CNNM2, CNOT1, CNOT3, CNOT9, CNPY3, COG1, COP1, COPS3, COQ2, COQ6, COQ7, CORO1C, COX5A, COX6A1, CPD, CPEB4, CPSF6, CRBN, CREBRF, CREM, CRK, CRLF3, CROCC, CS, CSE1L, CSNK1G2, CSTF3, CTBP1, CTNNBIP1, CTSB, CUL3, CUTA, CYLD, CYP46A1, CYREN, CYTH1, D2HGDH, DAG1, DAP, DAXX, DAZAP2, DBT, DCAF11, DCAKD, DCPH1, DCUN1D2, DCXR, DDA1, DDB2, DDHD1, DDX11, DDX42, DDX5, DDX51, DDX59, DEAF1, DENND3, DENND4C, DENND6B, DEPTOR, DEXI, DGCR2, DGCR8, DGKH, DGKQ, DHCR24, DHDDS, DHFR, DHODH, DHX35, DIDO1, DIP2A, DIPK2A, DKKL1, DLC1, DLGAP5, DMAC2, DMAC2L, DMPK, DMWD, DNAJA1, DNAJA3, DNAJB1, DNAJB12, DNAJB6, DNAJC13, DNAJC16, DNAJC27, DOP1B, DOT1L, DPH1, DPP3, DPP9, DPY19L3, DPYSL2, DRC8, DTWD2, DTYMK, DUS3L, DUSP7, DUX4, DVL2, DYNC1LI1, DYNC2I1, DYNLL1, DYNLL2, DYNLT1, DYNLT2B, DYRK1A, DYRK1B, E2F1, E2F3, EEF1A1, EEF2KMT, EEPD1, EFNA3, EFNB2, EGR1, EHD1, EIF1B, EIF2AK4, EIF2B2, EIF2S3, EIF3B, EIF4A2, EIF4A3, EIF4G2, EIF5, EIF5A, ELAC2, ELK4, ELL, ELMO2, ELOC, ELP6, EMC2, EMC9, EML3, EMP3, ENDOG, ENGASE, ENPP4, ENTPD5, EPS15L1, ERC1, ERCC2, ERCC5, ERI1, ERICH1, ERP44, ESCO1, ESCO2, ESS2, ESYT2, EVI5L, EXOSC5, EXOSC6, EXTL1, EXTL3, FA2H, FAAP24, FADS3, FAH, FAM117B, FAM168A, FAM193A, FAM20B, FAM53A, FAM86B2, FAM8A1, FARP2, FARS2, FASN, FBH1, FBL, FBRSL1, FBXL17, FBXL19, FBXL5, FBXO15, FBXO31, FBXO34, FBXO5, FBXO7, FBXW5, FCHO1, FDFT1, FDXR, FEM1C, FGGY, FICD, FIZ1, FLYWCH1, FLYWCH2, FMC1, FNBP4, FNDC11, FOS, FOSB, FOXK1, FOXK2, FOXN3, FOXO1, FOXO3, FPGS, FRA10AC1, FRAT2, FSD1L, FSTL3, FTL, FTSJ3, G3BP1, GAA, GADD45B, GADD45G, GAPDH, GATAD2A, GBA1, GBE1, GCAT, GCSH, GET4, GFUS, GGNBP2, GHITM, GID4, GINM1, GINS2, GIT1, GKAP1, GLIPR1L2, GLUL, GM2A, GMCL1, GMEB2, GMPPB, GNA12, GNE, GNL2, GNS, GOLGA3, GOLT1B, GOPC, GORASP2, GPANK1, GPR108, GPR137, GPR146, GPR155, GPX4, GRHL1, GRK4, GRPEL1, GSE1, GSTZ1, GTF2A1, GTF2E1, GTF2H1, GTF3A, GTF3C5, GTPBP1, GTPBP6, GZF1, GZMM, H1-2, H2AX, H2AZ2, H2BC26, H2BC4, H3-3B, H4C1, H4C2, H4C3, H4C8, H6PD, HABP4, HACD2, HACL2, HAGH, HAPSTR1, HBA1, HBQ1, HDAC5, HDGFL2, HDHD5, HDLBP, HERPUD1, HES6, HEXIM1, HEY2, HGS, HIF1AN, HINFP, HINT2, HIVEP1, HJURP, HLCS, HMBS, HMGB1, HMGCS1, HMGN1, HNRNPA1, HNRNPH1, HNRNPK, HNRNPL, HNRNPR, HNRNPU, HNRNPUL1, HPS4, HPS6, HRAS, HSCB, HSDL2, HSF2, HSP90AA1, HSP90AB1, HSPA1A, HSPA2, HSPA8, HSPB1, HSPE1, HYOU1, ICE2, ID1, IDH3A, IER5, IFNAR1, IFNGR1, IFRD1, IFRD2, IFT88, IGF1R, IGF2R, IK, IKZF5, ILF3, IMMT, IMPA2, INAFM1, INCENP, ING5, INO80C, INPP5E, INSIG1, INSIG2, INSR, IQGAP1, IQSEC3, IQUB, IREB2, IRF1, IRF2BP2, ISCU, ISOC2, ITPK1, JADE1, JOSD2, JPT2, JUNB, JUND, JUP, KANSL1, KANSL2, KAT5, KATNAL1, KATNB1, KATNBL1, KBTBD2, KCNAB2, KCNIP2, KCNN1, KCTD2, KCTD7, KCTD9, KDM4B, KDM4C, KDM6B, KGD4, KHK, KIAA2013, KIF1B, KIF20B, KIF26A, KIFC1, KLF10, KLF11, KLF13, KLF3, KLF6, KLHL21, KLHL26, KLHL7, KLHL8, KMT2B, KMT2C, KPNA2, KRI1, LANCL2, LAP3, LAPTM4A, LARP7, LARS1, LASP1, LCA5L, LENG8, LEPROT, LETMD1, LIAT1, LIG1, LIG3, LIMS1, LIN7B, LLGL1, LLGL2, LMBR1, LMF2, LMNB1, LPCAT4, LPIN2, LRP11, LRP3, LRP8, LRRC14, LRRC20, LRRC27, LRRC37A3, LRRC42, LRRC8A, LSG1, LSM14B, LSS, LTBP4, LTN1, LYPD3, LYPLA1, LYRM9, LYSMD3, LYSMD4, M6PR, MACF1, MACO1, MAD2L1, MADCAM1, MAFA, MALT1, MAN1C1, MANEA, MAP1LC3B, MAP1LC3B2, MAP2K3, MAP3K2, MAP3K21, MAPK3, MAPK6, MAPK8IP3, MAPRE1, MAPT, MARCHF7, MASTL, MAT2A, MAX, MBD3L1, MBOAT1, MBTPS1, MCM7, MCMBP, MCRIP2, MDC1, MDM2, MED13L, MED16, MED19, MED25, MEGF9, METAP1, METAP1D, METTL13, METTL15, METTL21A, METTL25, METTL9, MFN2, MFSD12, MGAT1, MGAT2, MGAT4A, MGRN1, MGST3, MICALL2, MICU2, MIDN, MIER1, MIMS2, MIS12, MKKS, MLH1, MLLT1, MLLT10, MMAA, MMD, MMS19, MNT, MOB1A, MOB3A, MOB4, MON1B, MORN1, MOSPD2, MOSPD3, MPC1, MPHOSPH10, MPND, MRFAP1, MRFAP1L2, MRPL18, MRPL34, MRPL38, MRPL4, MRPL40, MRPL41, MRPL44, MRPL54, MRPS12, MRPS27, MRPS31, MRPS9, MRTFA, MSANTD3, MSH6, MSRA, MSRB1, MTA2, MTDH, MTFP1, MTFR1, MTHFD1, MTMR3, MTOR, MTPN, MTR, MTURN, MXD3, MXD4, MXI1, MYL11, MYL5, MYLIP, MYO15B, MZF1, MZT1, MZT2A, MZT2B, NAA38, NAA80, NABP1, NABP2, NADK2, NADSYN1, NAGA, NAMPT, NANOS1, NANS, NAP1L4, NARF, NARS2, NAT10, NBEAL2, NCAPD3, NCF1, NCKAP1, NCLN, NDEL1, NDUFA11, NDUFAF6, NDUFS7, NDUFV3, NECTIN2, NEDD4L, NEIL2, NEK1, NELFA, NELFCD, NEURL4, NFE2L1, NFIL3, NFX1, NGDN, NHEJ1, NHERF1, NIBAN2, NIPSNAP2, NIPSNAP3A, NLN, NME2, NMRK1, NMT1, NOL6, NOL8, NOP56, NOXO1, NPEPPS, NPM1, NPRL3, NQO2, NR1D1, NR1D2, NR2F6, NR3C1, NR4A2, NRBP1, NRDC, NRTN, NSFL1C, NT5C3A, NUCB2, NUCKS1, NUDT18, NUDT8, NUFIP1, NUP133, NUP214, NUP50, NYAP1, OAT, OAZ1, OCEL1, ODAD1, ODC1, OGDH, OPA3, OPTN, OR1D5, ORC4, OS9, OSBPL3, OSER1, OVCA2, P3H1, P4HB, PA2G4, PABIR1, PACS1, PACSIN2, PAFAH1B2, PAICS, PAK2, PALM, PANK3, PAPSS1, PAQR4, PARK7, PARS2, PAXIP1, PBRM1, PC, PCF11, PCM1, PCMTD1, PCNA, PCNX4, PCSK4, PDCD5, PDCL3, PDE8A, PDF, PDIA4, PDIA6, PDLIM7, PDP1, PDS5A, PDS5B, PDXP, PDZD8, PEF1, PEG10, PEPD, PER1, PFKFB3, PGBD2, PGP, PHC2, PHF12, PHF13, PHF19, PHLDB3, PI4K2A, PIDD1, PIEZO1, PIGA, PIGH, PIGP, PIGX, PIH1D1, PIK3R2, PITPNB, PITRM1, PJA2, PLAUR, PLBD2, PLCD1, PLCXD1, PLD3, PLD6, PLEC, PLEKHF1, PLK2, PLLP, PLTP, PMAIP1, PMM1, PNKD, PNPLA2, PNPLA8, POLD1, POLDIP3, POLE, POLE4, POLI, POLR1D, POLR2A, POLR2E, POLR3B, POLR3H, PPA1, PPFIA1, PPIA, PPM1A, PPOX, PPP1CB, PPP1R12C, PPP1R15A, PPP1R16A, PPP1R21, PPP1R7, PPP2R1A, PPP2R3C, PPP2R5A, PPP2R5E, PPP3R1, PPP4R3A, PPP6C, PPP6R1, PPP6R2, PRDM4, PRDX1, PREPL, PRICKLE3, PRKAB2, PRKAG1, PRKRA, PRMT2, PRMT3, PRMT7, PRPF40A, PRPSAP2, PRR12, PRRC2A, PSKH1, PSMA7, PSMB7, PSMD13, PSMD2, PSMD3, PSMF1, PTAR1, PTBP1, PTER, PTGES3, PTMA, PTPA, PTPN2, PTPN4, PTTG1IP, PURG, PUS1, PUS7, QSOX1, QSOX2, QTGAL, RAB10, RAB3A, RAB3IP, RAB40B, RAB40C, RAB5A, RAB6A, RAB8A, RAB8B, RABEP1, RABGAP1L, RABGEF1, RALB, RALBP1, RALGPS1, RAN, RANBP1, RAP1A, RAP2A, RAPGEF2, RASD1, RBBP6, RBM23, RBM25, RBM27, RCCD1, RCOR1, RDH13, RELL1, RESF1, RETREG2, REV1, REXO1, RFK, RFX2, RGS12, RGS2, RHCE, RHOA, RHOB, RHOG, RHOT2, RIC1, RIC8A, RMC1, RMDN3, RMI2, RNASET2, RNF126, RNF139, RNF166, RNF19A, RNF24, RNF38, RNPEPL1, RNPS1, ROCK1, ROGDI, ROR2, RPAIN, RPL12, RPL13A, RPL26, RPL27A, RPL28, RPL8, RPN1, RPP40, RPRD2, RPS11, RPS12, RPS16, RPS19, RPS2, RPS20, RPS25, RPS6KA2, RPS9, RPSA, RRAGA, RRBP1, RSF1, RSU1, RTF1, RTL8A, RTN4, RUNX1, RWDD3, SACK1D, SAE1, SARAF, SAT1, SAXO6, SBF1, SCAF8, SCAMP4, SCAP, SCRIB, SCRT1, SDC4, SDHA, SDK1, SEC14L5, SEC23B, SEC61A1, SEC61A2, SELENOK, SELENOO, SELENOS, SELENOT, SENP2, SERGEF, SERHL2, SERINC2, SERP1, SERPINI1, SERTAD2, SERTAD3, SESN1, SESN3, SETD9, SF1, SF3B2, SF3B5, SFMBT1, SFT2D3, SGK1, SH3GLB2, SHMT1, SIAH1, SIK2, SIK3, SIRT1, SIVA1, SKAP2, SKP1, SLAIN2, SLBP, SLC20A1, SLC25A1, SLC25A15, SLC25A16, SLC25A19, SLC25A32, SLC25A33, SLC25A44, SLC25A6, SLC27A5, SLC2A1, SLC2A8, SLC30A5, SLC35A1, SLC35E4, SLC35F5, SLC37A4, SLC39A13, SLC3A2, SLC41A1, SLC41A3, SLC4A7, SLC60A2, SLC66A1, SLC6A8, SLC71A1, SLC7A1, SLC7A5, SLC7A6, SLC9A1, SLTM, SMAD2, SMARCA4, SMARCD2, SMCHD1, SMDT1, SMG6, SMG9, SMIM1, SMIM10L2B, SMIM12, SMIM20, SMYD4, SNAPC1, SNRNP70, SNRPA, SNRPB, SNX11, SNX16, SNX18, SNX5, SOCS1, SOCS5, SORBS1, SP4, SPAG9, SPATA1, SPATA2L, SPC24, SPG21, SPG7, SPHK2, SPIN1, SPMAP2L, SPTB, SPTBN4, SPTLC2, SPTY2D1, SQSTM1, SREBF1, SRGAP2C, SRP54, SRSF2, SRSF3, SRSF4, SRSF6, SRSF7, SSBP4, SSC4D, SSNA1, ST3GAL3, STAG1, STAP2, STARD10, STARD7, STARD9, STAU1, STAU2, STIM2, STK11, STK17A, STK32C, STMN1, STOML1, STRADA, STRN, STRN3, STT3B, STX2, STXBP3, STXBP5, STYX, SUCO, SUFU, SUMO3, SUN1, SUPT4H1, SVIP, SYCE2, SYCE3, SYNGR3, SYNRG, SYPL1, TADA3, TAP1, TARS1, TATDN2, TATDN3, TBC1D2, TBC1D8, TBCD, TBP, TBPL1, TCAF1, TCAIM, TCF12, TCF19, TCF25, TCF3, TDG, TDRD3, TDRD7, TEC, TEF, TENT4A, TENT5C, TERF2IP, TESC, TESK1, TESK2, TEX264, TFAP2A, TFB1M, TFG, TFRC, THEM6, THNSL1, THOP1, TIAL1, TIMM13, TK1, TLCD1, TM2D2, TM2D3, TMA7, TMBIM1, TMC8, TMED5, TMEM106B, TMEM11, TMEM126B, TMEM127, TMEM129, TMEM131, TMEM131L, TMEM141, TMEM164, TMEM170B, TMEM187, TMEM218, TMEM250, TMEM256, TMEM259, TMEM39A, TMEM52, TMEM87B, TMEM91, TMEM97, TMSB10, TMTC4, TMX4, TNKS, TOB1, TOM1, TOM1L2, TOMM6, TP53BP2, TP53I3, TP53INP1, TP53INP2, TPGS1, TPGS2, TPI1, TPM1, TPP2, TPRN, TPT1, TRAM2, TRAPPC8, TRAPPC9, TRIB1, TRIM23, TRIM24, TRIM26, TRIM35, TRIM37, TRIM41, TRIM58, TRIOBP, TRMO, TRMT112, TRPM7, TSEN34, TSEN54, TSPAN17, TSPAN32, TTC13, TTC32, TTK, TTLL12, TUBB2A, TUFM, TULP4, TVP23B, TXLNG, TXN, TXN2, TXNDC11, TXNDC9, TXNL4A, U2AF2, U2SURP, UBA52, UBAP2, UBC, UBE2D3, UBE2F, UBE4B, UBP1, UBR2, UBR7, UFSP2, UGCG, UGGT1, UGGT2, UHRF1, ULK1, ULK4, UPF3A, UQCC2, UQCR11, USF2, USP20, USP22, USP48, USP53, USP9X, UTP18, UTP23, UVSSA, UXS1, VAC14, VAMP1, VAPB, VCL, VEGFA, VKORC1L1, VPS13A, VPS26A, VPS28, VPS35, WARS1, WASF3, WBP1, WBP1L, WBP2, WDR1, WDR12, WDR41, WDR59, WDR6, WDR7, WDR77, WDSUB1, WEE1, WIPI1, WRNIP1, XAB2, XPC, XPO1, XRCC6, XRRA1, XXYLT1, YDJC, YEATS4, YIF1B, YIPF1, YJU2B, YPEL5, YTHDF2, YWHAB, ZBTB1, ZBTB2, ZBTB20, ZBTB21, ZBTB7A, ZC3H12A, ZC3H3, ZC3H7A, ZCCHC7, ZCCHC8, ZCRB1, ZDHHC5, ZFAND2A, ZFAND5, ZFAT, ZFP1, ZFP36L1, ZFP36L2, ZFP62, ZFP91, ZFYVE28, ZKSCAN2, ZKSCAN5, ZNF140, ZNF143, ZNF160, ZNF180, ZNF195, ZNF217, ZNF263, ZNF274, ZNF324B, ZNF331, ZNF33A, ZNF34, ZNF354A, ZNF398, ZNF414, ZNF438, ZNF443, ZNF473, ZNF511, ZNF547, ZNF555, ZNF557, ZNF575, ZNF596, ZNF628, ZNF639, ZNF648, ZNF672, ZNF683, ZNF696, ZNF7, ZNF766, ZNF775, ZNF800, ZNF805, ZNF808, ZNF837, ZNF84, ZNF865, ZNF891, ZNRF2, ZSCAN32, ZSWIM1, ZSWIM4, ZXDC

Column: Supplemental_Table_S6.xlsx-BMP-sensitive_SNPs-gene_name
Genes (1545): AAMP, AASDHPPT, ABCA7, ABCB10, ABCB9, ABHD12, ABHD5, ABHD8, ABI1, ABITRAM, ACADM, ACAP2, ACAP3, ACBD4, ACER3, ACLY, ACSL1, ACTB, ACTG1, ACTR5, ADAM10, ADAM11, ADAM15, ADAM8, ADCK5, ADD1, ADGRE3, ADIPOR1, ADRB2, AFF1, AFG3L2, AGFG2, AGPAT1, AGRN, AGTPBP1, AIG1, AIMP2, AIRIM, AKIP1, AKR1D1, AKT1S1, AKTIP, ALAD, ALDH16A1, ALDH6A1, ALG10, ALG10B, ANAPC4, ANKMY1, ANKRA2, ANKRD10, ANKRD40, ANKRD9, ANTXRL, ANXA7, AP2S1, AP3D1, AP3M2, AP4B1, APEH, APIP, APLP2, APOLD1, APRT, ARF1, ARF4, ARFIP1, ARFIP2, ARHGAP33, ARHGAP5, ARHGEF18, ARID1B, ARID4B, ARL15, ARL4A, ARPC5, ARRB2, ARRDC1, ARRDC2, ARRDC4, ARVCF, ASB1, ASB6, ASB7, ASF1B, ASMTL, ASPSCR1, ASXL2, ATAD2B, ATAD3A, ATAD3B, ATF2, ATF7, ATG4B, ATG4D, ATL2, ATM, ATOSB, ATOX1, ATP11B, ATP1B2, ATP1B3, ATP2A2, ATP2B1, ATP5F1E, ATP6V0A2, ATP6V0D1, ATP6V1D, ATP8A1, ATP8B3, ATP9B, AURKAIP1, AXIN1, AZIN1, B3GALNT2, B4GALT7, B9D1, BACC1, BAG4, BAG5, BAIAP2, BAIAP2L1, BAIAP3, BAMBI, BANF1, BANP, BARD1, BAZ2A, BBIP1, BBS12, BBS9, BCKDHB, BCL2L1, BCL2L11, BCL7B, BDH1, BNIP2, BNIP3L, BPTF, BRAT1, BRD10, BRD2, BRD3, BRD3OS, BRI3, BRPF1, BSG, BTG2, BZW1, C11orf21, C15orf61, C1GALT1, C1QTNF6, C1orf159, C2CD3, C6orf120, C6orf62, C8orf88, CA8, CABIN1, CABLES2, CACTIN, CACYBP, CALCOCO2, CALM1, CALM2, CALML6, CALR, CANX, CAP1, CAPN5, CAPRIN1, CAPRIN2, CARD19, CARHSP1, CARM1, CARNMT1, CARS2, CASK, CASP3, CASP9, CASTOR1, CAT, CBFA2T2, CBLL1, CBLN1, CBX3, CBX7, CCDC107, CCDC146, CCDC15, CCDC32, CCDC9, CCDC92, CCL25, CCNE1, CCNQ, CCNT1, CCSER2, CD55, CDC16, CDC20, CDC26, CDC42, CDC42EP4, CDC50A, CDC7, CDIPT, CDK11B, CDK19, CDKN1A, CDKN3, CDON, CDT1, CEBPB, CEMIP2, CENPM, CENPQ, CENPU, CEP104, CEP135, CEP192, CEP57, CEP63, CEP85, CERS5, CFAP119, CFAP20, CFAP410, CFL1, CGGBP1, CHAF1A, CHCHD4, CHCHD7, CHD1L, CHD2, CHD6, CHD7, CHD9, CHKB, CHML, CHMP1A, CHMP4B, CHMP7, CHPF, CHRAC1, CIB1, CISD2, CITED2, CKAP2, CKS2, CLIC4, CLK3, CLPTM1, CMC2, CMIP, CMPK1, CNDP2, CNGA4, CNNM2, CNOT1, CNOT3, CNOT9, CNPY3, COG1, COP1, COPS3, COQ2, COQ6, COQ7, CORO1C, COX5A, COX6A1, CPD, CPEB4, CPSF6, CRBN, CREBRF, CREM, CRK, CRLF3, CROCC, CS, CSE1L, CSNK1G2, CSTF3, CTBP1, CTNNBIP1, CTSB, CUL3, CUTA, CYLD, CYP46A1, CYREN, CYTH1, D2HGDH, DAG1, DAP, DAXX, DAZAP2, DBT, DCAF11, DCAKD, DCPH1, DCUN1D2, DCXR, DDA1, DDB2, DDHD1, DDX11, DDX42, DDX5, DDX51, DDX59, DEAF1, DENND3, DENND4C, DENND6B, DEPTOR, DEXI, DGCR2, DGCR8, DGKH, DGKQ, DHCR24, DHDDS, DHFR, DHODH, DHX35, DIDO1, DIP2A, DIPK2A, DKKL1, DLC1, DLGAP5, DMAC2, DMAC2L, DMPK, DMWD, DNAJA1, DNAJA3, DNAJB1, DNAJB12, DNAJB6, DNAJC13, DNAJC16, DNAJC27, DOP1B, DOT1L, DPH1, DPP3, DPP9, DPY19L3, DPYSL2, DRC8, DTWD2, DTYMK, DUS3L, DUSP7, DUX4, DVL2, DYNC1LI1, DYNC2I1, DYNLL1, DYNLL2, DYNLT1, DYNLT2B, DYRK1A, DYRK1B, E2F1, E2F3, EEF1A1, EEF2KMT, EEPD1, EFNA3, EFNB2, EGR1, EHD1, EIF1B, EIF2AK4, EIF2B2, EIF2S3, EIF3B, EIF4A2, EIF4A3, EIF4G2, EIF5, EIF5A, ELAC2, ELK4, ELL, ELMO2, ELOC, ELP6, EMC2, EMC9, EML3, EMP3, ENDOG, ENGASE, ENPP4, ENTPD5, EPS15L1, ERC1, ERCC2, ERCC5, ERI1, ERICH1, ERP44, ESCO1, ESCO2, ESS2, ESYT2, EVI5L, EXOSC5, EXOSC6, EXTL1, EXTL3, FA2H, FAAP24, FADS3, FAH, FAM117B, FAM168A, FAM174C, FAM193A, FAM20B, FAM53A, FAM86B2, FAM8A1, FARP2, FARS2, FASN, FBH1, FBL, FBRSL1, FBXL17, FBXL19, FBXL5, FBXO15, FBXO31, FBXO34, FBXO5, FBXO7, FBXW5, FCHO1, FDFT1, FDXR, FEM1C, FGGY, FICD, FIZ1, FLYWCH1, FLYWCH2, FNBP4, FNDC11, FOS, FOSB, FOXK1, FOXK2, FOXN3, FOXO1, FOXO3, FPGS, FRA10AC1, FRAT2, FSD1L, FSTL3, FTL, FTSJ3, G3BP1, GAA, GADD45B, GADD45G, GAPDH, GATAD2A, GBA1, GBE1, GCAT, GCSH, GET4, GFUS, GGNBP2, GHITM, GID4, GINM1, GINS2, GIT1, GKAP1, GLIPR1L2, GLUL, GM2A, GMCL1, GMEB2, GMPPB, GNA12, GNE, GNL2, GNS, GOLGA3, GOLT1B, GOPC, GORASP2, GPANK1, GPR108, GPR137, GPR146, GPR155, GPX4, GRHL1, GRK4, GRPEL1, GSE1, GSTZ1, GTF2A1, GTF2E1, GTF2H1, GTF3A, GTF3C5, GTPBP1, GTPBP6, GZF1, GZMM, H1-2, H2AX, H2AZ2, H2BC26, H3-3B, H3C3, H4C1, H4C2, H4C3, H4C8, H6PD, HABP4, HACD2, HACL2, HAGH, HAPSTR1, HBA1, HBQ1, HDAC5, HDHD5, HDLBP, HERPUD1, HES6, HEXIM1, HEY2, HGS, HIF1AN, HINFP, HINT2, HIVEP1, HJURP, HLCS, HMBS, HMGB1, HMGCS1, HMGN1, HNRNPA1, HNRNPH1, HNRNPK, HNRNPL, HNRNPR, HNRNPU, HNRNPUL1, HOMEZ, HPS4, HPS6, HRAS, HSCB, HSDL2, HSF2, HSP90AA1, HSP90AB1, HSPA1A, HSPA2, HSPA8, HSPB1, HSPE1, HYOU1, ICE2, ID1, IDH3A, IER5, IFNAR1, IFNGR1, IFRD1, IFRD2, IFT88, IGF1R, IGF2R, IK, IKZF5, ILF3, IMMT, IMPA2, INAFM1, INCENP, ING5, INO80C, INPP5E, INSIG1, INSIG2, INSR, IQGAP1, IQSEC3, IQUB, IREB2, IRF1, IRF2BP2, ISCU, ISOC2, ITPK1, JADE1, JOSD2, JUNB, JUND, JUP, KANSL1, KANSL2, KAT5, KATNAL1, KATNB1, KATNBL1, KBTBD2, KCNAB2, KCNIP2, KCNN1, KCTD2, KCTD7, KCTD9, KDM4B, KDM4C, KDM6B, KGD4, KHK, KIAA2013, KIF1B, KIF20B, KIF26A, KIFC1, KLF10, KLF11, KLF13, KLF3, KLF6, KLHL21, KLHL26, KLHL7, KLHL8, KMT2B, KMT2C, KPNA2, KRI1, LANCL2, LAP3, LAPTM4A, LARP7, LARS1, LASP1, LCA5L, LENG8, LEPROT, LETMD1, LIAT1, LIG1, LIG3, LIMS1, LIN7B, LLGL1, LLGL2, LMBR1, LMF2, LMNB1, LPCAT4, LPIN2, LRP11, LRP3, LRP8, LRRC14, LRRC20, LRRC27, LRRC37A3, LRRC42, LRRC8A, LSG1, LSM14B, LSS, LTBP4, LTN1, LYPD3, LYPLA1, LYRM9, LYSMD3, LYSMD4, M6PR, MACF1, MACO1, MAD2L1, MADCAM1, MAFA, MALT1, MAN1C1, MANEA, MAP1LC3B, MAP1LC3B2, MAP2K3, MAP3K2, MAPK3, MAPK6, MAPK8IP3, MAPRE1, MAPT, MASTL, MAT2A, MAX, MBD3L1, MBOAT1, MBTPS1, MCM7, MCMBP, MCRIP2, MDC1, MDM2, MED13L, MED16, MED19, MED25, MEGF9, METAP1, METAP1D, METTL13, METTL15, METTL21A, METTL25, METTL9, MFN2, MFSD12, MGAT1, MGAT2, MGAT4A, MGRN1, MGST3, MICALL2, MICU2, MIDN, MIER1, MIMS2, MIS12, MKKS, MLH1, MLLT1, MLLT10, MMAA, MMD, MMS19, MNT, MOB1A, MOB3A, MOB4, MON1B, MORN1, MOSPD2, MOSPD3, MPC1, MPHOSPH10, MPND, MRFAP1, MRPL18, MRPL34, MRPL38, MRPL4, MRPL40, MRPL41, MRPL44, MRPL54, MRPS12, MRPS27, MRPS31, MRPS9, MRTFA, MSANTD3, MSH6, MSRA, MSRB1, MTA2, MTDH, MTFP1, MTFR1, MTHFD1, MTMR3, MTOR, MTPN, MTR, MTURN, MXD3, MXD4, MXI1, MYL11, MYL5, MYLIP, MYO15B, MZF1, MZT1, MZT2A, MZT2B, NAA38, NABP1, NABP2, NADK2, NADSYN1, NAGA, NAMPT, NANOS1, NANS, NAP1L4, NARF, NARS2, NAT10, NBEAL2, NCAPD3, NCF1, NCKAP1, NCLN, NDEL1, NDUFA11, NDUFAF6, NDUFS7, NDUFV3, NECTIN2, NEDD4L, NEIL2, NEK1, NELFA, NELFCD, NEURL4, NFE2L1, NFIL3, NFX1, NGDN, NHEJ1, NHERF1, NIBAN2, NIPSNAP2, NIPSNAP3A, NLN, NME2, NMRK1, NMT1, NOL6, NOL8, NOP56, NOXO1, NPEPPS, NPM1, NPRL3, NQO2, NR1D1, NR1D2, NR2F6, NR3C1, NR4A2, NRBP1, NRDC, NRTN, NSFL1C, NT5C3A, NUCB2, NUCKS1, NUDT18, NUDT8, NUFIP1, NUP133, NUP214, NUP50, NYAP1, OAT, OAZ1, OCEL1, ODAD1, ODC1, OGDH, OPA3, OPTN, OR1D5, ORC4, OS9, OSBPL3, OSER1, OVCA2, P3H1, P4HB, PA2G4, PABIR1, PACS1, PACSIN2, PAFAH1B2, PAICS, PAK2, PALM, PANK3, PAPSS1, PAQR4, PARK7, PARS2, PAXIP1, PBRM1, PC, PCF11, PCM1, PCMTD1, PCNA, PCNX4, PCSK4, PDCD5, PDCL3, PDE8A, PDF, PDIA4, PDIA6, PDLIM7, PDP1, PDS5A, PDS5B, PDXP, PDZD8, PEF1, PEG10, PEPD, PER1, PFKFB3, PGBD2, PGP, PHC2, PHF12, PHF13, PHF19, PHLDB3, PI4K2A, PIDD1, PIEZO1, PIGA, PIGH, PIGP, PIGX, PIH1D1, PIK3R2, PITPNB, PITRM1, PJA2, PLAUR, PLBD2, PLCD1, PLCXD1, PLD3, PLD6, PLEC, PLEKHF1, PLK2, PLLP, PLTP, PMAIP1, PMM1, PNKD, PNPLA2, PNPLA8, POLD1, POLDIP3, POLE, POLE4, POLI, POLR1D, POLR2A, POLR2E, POLR2J3, POLR3B, POLR3H, PPA1, PPFIA1, PPIA, PPM1A, PPOX, PPP1CB, PPP1R12C, PPP1R15A, PPP1R16A, PPP1R21, PPP1R7, PPP2R1A, PPP2R3C, PPP2R5A, PPP2R5E, PPP3R1, PPP4R3A, PPP6C, PPP6R1, PPP6R2, PRDM4, PRDX1, PREPL, PRICKLE3, PRKAB2, PRKAG1, PRKRA, PRMT2, PRMT3, PRMT7, PRPF40A, PRPSAP2, PRR12, PRRC2A, PRRC2B, PSKH1, PSMA7, PSMB7, PSMD13, PSMD2, PSMD3, PSMF1, PTAR1, PTBP1, PTER, PTGES3, PTMA, PTPA, PTPN2, PTPN4, PTTG1IP, PURG, PUS1, PUS7, QSOX1, QSOX2, QTGAL, RAB10, RAB3A, RAB3IP, RAB40B, RAB40C, RAB5A, RAB6A, RAB8A, RAB8B, RABEP1, RABGAP1L, RABGEF1, RALB, RALBP1, RALGPS1, RAN, RANBP1, RAP1A, RAP2A, RAPGEF2, RASD1, RBBP6, RBM23, RBM25, RBM27, RCCD1, RCOR1, RDH13, RELL1, RESF1, RETREG2, REV1, REXO1, RFK, RFX2, RGS12, RGS2, RHCE, RHOA, RHOB, RHOG, RHOT2, RIC1, RIC8A, RMC1, RMDN3, RMI2, RNASET2, RNF126, RNF139, RNF166, RNF19A, RNF24, RNF38, RNPEPL1, RNPS1, ROCK1, ROGDI, ROR2, RPAIN, RPL12, RPL13A, RPL26, RPL27A, RPL28, RPL8, RPN1, RPP40, RPRD2, RPS11, RPS12, RPS16, RPS19, RPS2, RPS20, RPS25, RPS6KA2, RPS9, RPSA, RRAGA, RRBP1, RSF1, RSU1, RTF1, RTL8A, RTN4, RUNX1, RWDD3, SACK1D, SAE1, SARAF, SAT1, SAXO6, SBF1, SCAF8, SCAMP4, SCAP, SCO2, SCRIB, SCRT1, SDC4, SDHA, SDK1, SEC14L5, SEC23B, SEC61A1, SEC61A2, SELENOK, SELENOO, SELENOS, SELENOT, SENP2, SERGEF, SERHL2, SERINC2, SERP1, SERPINI1, SERTAD2, SERTAD3, SESN1, SESN3, SETD9, SF1, SF3B2, SF3B5, SFMBT1, SFT2D3, SGK1, SH3GLB2, SHMT1, SIAH1, SIK2, SIK3, SIRT1, SIVA1, SKAP2, SKP1, SLAIN2, SLBP, SLC20A1, SLC25A1, SLC25A15, SLC25A16, SLC25A19, SLC25A32, SLC25A33, SLC25A44, SLC25A6, SLC27A5, SLC2A1, SLC2A8, SLC30A5, SLC35A1, SLC35E4, SLC35F5, SLC37A4, SLC39A13, SLC3A2, SLC41A1, SLC41A3, SLC4A7, SLC60A2, SLC66A1, SLC6A8, SLC71A1, SLC7A1, SLC7A5, SLC7A6, SLC9A1, SLTM, SMAD2, SMARCA4, SMARCD2, SMCHD1, SMDT1, SMG6, SMG9, SMIM1, SMIM10L2B, SMIM12, SMIM20, SMYD4, SNAPC1, SNRNP70, SNRPA, SNRPB, SNX11, SNX16, SNX18, SNX5, SOCS1, SOCS5, SOD2, SORBS1, SP4, SPAG9, SPATA1, SPATA2L, SPC24, SPG21, SPG7, SPHK2, SPIN1, SPMAP2L, SPTB, SPTBN4, SPTLC2, SPTY2D1, SQSTM1, SREBF1, SRGAP2C, SRP54, SRSF2, SRSF3, SRSF4, SRSF6, SRSF7, SSBP4, SSC4D, SSNA1, ST3GAL3, STAG1, STAP2, STARD10, STARD7, STARD9, STAU1, STAU2, STIM2, STK11, STK17A, STK32C, STMN1, STOML1, STRADA, STRN, STRN3, STT3B, STX2, STXBP3, STXBP5, STYX, SUCO, SUFU, SUMO3, SUN1, SUPT4H1, SVIP, SYCE2, SYCE3, SYNGR3, SYNRG, SYPL1, TADA3, TAP1, TARS1, TATDN2, TATDN3, TBC1D2, TBC1D26, TBC1D8, TBCD, TBP, TBPL1, TCAF1, TCAIM, TCF12, TCF19, TCF25, TCF3, TDG, TDRD3, TDRD7, TEC, TEF, TENT4A, TENT5C, TERF2IP, TESC, TESK1, TESK2, TEX264, TFAP2A, TFB1M, TFG, TFRC, THEM6, THNSL1, THOP1, TIAL1, TIMM13, TK1, TLCD1, TM2D2, TM2D3, TMA7, TMBIM1, TMC8, TMED5, TMEM106B, TMEM11, TMEM126B, TMEM127, TMEM129, TMEM131, TMEM131L, TMEM141, TMEM164, TMEM170B, TMEM187, TMEM218, TMEM250, TMEM256, TMEM259, TMEM39A, TMEM52, TMEM87B, TMEM91, TMEM97, TMSB10, TMTC4, TMX4, TNKS, TOB1, TOM1, TOM1L2, TOMM6, TP53BP2, TP53I3, TP53INP1, TP53INP2, TPGS1, TPGS2, TPI1, TPM1, TPP2, TPRN, TPT1, TRAM2, TRAPPC8, TRAPPC9, TRIB1, TRIM23, TRIM24, TRIM26, TRIM35, TRIM37, TRIM41, TRIM58, TRIOBP, TRMO, TRMT112, TRPM7, TSEN34, TSEN54, TSPAN17, TSPAN32, TTC13, TTC32, TTK, TTLL12, TUBB2A, TUFM, TULP4, TVP23B, TXLNG, TXN, TXN2, TXNDC11, TXNDC9, TXNL4A, U2AF2, U2SURP, UBA52, UBAP2, UBC, UBE2D3, UBE2F, UBE4B, UBP1, UBR2, UBR7, UFSP2, UGCG, UGGT1, UGGT2, UHRF1, ULK1, ULK4, UPF3A, UQCC2, UQCR11, USF2, USP20, USP22, USP48, USP53, USP9X, UTP18, UTP23, UVSSA, UXS1, VAC14, VAMP1, VAPB, VCL, VEGFA, VKORC1L1, VPS13A, VPS26A, VPS28, VPS35, WARS1, WASF3, WBP1, WBP1L, WBP2, WDR1, WDR12, WDR41, WDR59, WDR6, WDR7, WDR77, WDSUB1, WEE1, WIPI1, WRNIP1, XAB2, XPC, XPO1, XRCC6, XRRA1, XXYLT1, YDJC, YEATS4, YIF1B, YIPF1, YJU2B, YPEL5, YTHDF2, YWHAB, ZBTB1, ZBTB2, ZBTB20, ZBTB21, ZBTB7A, ZC3H12A, ZC3H3, ZC3H7A, ZCCHC7, ZCCHC8, ZCRB1, ZDHHC5, ZFAND2A, ZFAND5, ZFAT, ZFP1, ZFP36L1, ZFP36L2, ZFP62, ZFP91, ZFYVE28, ZKSCAN2, ZKSCAN5, ZNF140, ZNF143, ZNF160, ZNF180, ZNF195, ZNF217, ZNF263, ZNF274, ZNF324B, ZNF331, ZNF33A, ZNF34, ZNF354A, ZNF398, ZNF414, ZNF438, ZNF443, ZNF473, ZNF511, ZNF547, ZNF555, ZNF557, ZNF575, ZNF596, ZNF628, ZNF639, ZNF648, ZNF672, ZNF683, ZNF696, ZNF7, ZNF766, ZNF775, ZNF800, ZNF805, ZNF808, ZNF837, ZNF84, ZNF865, ZNF891, ZNRF2, ZSCAN32, ZSWIM1, ZSWIM4, ZXDC
